Paper: PMC11568468 (part 2 of 2)
Source: Rummagene, which extracts columns of genes from supplementary tables. Genes are given as human symbols even where the study used another organism, and not in the table's order.

Column: Table5.xlsx-Sheet1-Supplementary_Table_5_Differentially_expressed_genes_between_fibroblasts_and_Vascular_Mural_logFC_0_25_p_0_05
Genes (931): A2M, A4GALT, ABCA6, ABL2, ACTA2, ACTB, ACTN1, ACTN4, ACTR3, ADAMTS1, ADAMTS2, ADCY3, ADD1, ADD3, ADGRA2, ADIRF, ADISSP, ADRA2A, AEBP1, AKAP12, AKR1A1, ALKBH7, ALPL, ANAPC16, ANGPT2, ANGPTL2, ANKRD12, ANP32B, ANPEP, ANTXR1, ANXA1, ANXA2, ANXA5, AOPEP, AP3S1, APCDD1, APH1A, APOD, APOE, AQP1, ARF4, ARGLU1, ARHGAP10, ARHGAP29, ARHGDIB, ARHGEF17, ARID5A, ARID5B, ARL2BP, ARL6IP5, ARPC1A, ARPC2, ARPC5, ARRDC3, ASAH1, ASAP1, ASPH, ASPN, ATP1A1, ATP1B3, ATP2B4, ATP5F1A, ATP5F1B, ATP5F1D, ATP5MC2, ATP5MC3, ATP5ME, ATP5MK, ATP5PO, ATP6V0E1, ATRAID, ATRX, AZIN1, B2M, B3GNT2, B4GALT1, BAG1, BASP1, BBX, BCAM, BDH2, BICC1, BMP1, BPGM, BST2, BTF3, BTG1, BTG2, BTG3, C11orf96, C12orf75, C1QBP, C1QTNF1, C1R, C1S, C1orf122, C1orf54, C2, C3, C5orf15, C5orf24, CALD1, CALM1, CALM2, CALR, CALU, CAMTA1, CAP1, CASP4, CAV1, CAV2, CAVIN1, CAVIN3, CBX6, CCDC102B, CCDC107, CCDC3, CCDC80, CCL19, CCL2, CCN1, CCN2, CCND1, CCNL1, CCT3, CCT6A, CCT8, CD151, CD302, CD47, CD59, CD63, CD74, CD81, CD82, CD9, CD99, CDC42EP5, CDH11, CDH6, CDKN1A, CEBPB, CEBPD, CERCAM, CFD, CFH, CHCHD10, CHCHD2, CHD4, CHID1, CHN1, CHURC1, CKAP4, CLEC11A, CLIC1, CLMN, CLMP, CLU, CNBP, CNIH1, CNN2, COL12A1, COL16A1, COL18A1, COL1A1, COL1A2, COL3A1, COL4A2, COL5A1, COL5A2, COL6A1, COL6A2, COL6A3, COPZ2, COX14, COX17, COX20, COX4I2, COX5B, COX6A1, COX7A2, COX7B, COX7C, COX8A, COXFA4L2, CPE, CPQ, CPXM1, CPXM2, CRABP1, CRABP2, CRELD2, CRIM1, CRIP1, CRIP2, CRISPLD2, CRYAB, CSGALNACT1, CSNK1E, CSRP1, CSRP2, CST3, CSTB, CTHRC1, CTNNB1, CTSA, CTSB, CTSD, CTSF, CTSH, CTSK, CTSL, CTSO, CTSZ, CTTN, CXCL1, CXCL12, CXCL13, CXCL14, CXCL2, CYB5A, CYBA, CYBRD1, CYC1, CYCS, CYSTM1, DAB2, DAD1, DCN, DDX18, DDX46, DECR1, DEK, DEPP1, DIO2, DLC1, DNAJA1, DNAJC1, DNAJC3, DPP7, DPT, DPYSL3, DSEL, DSTN, DUSP1, DYNC1I2, DYNC1LI2, EBF1, ECE1, ECM1, EDIL3, EDNRA, EEF1B2, EFEMP1, EFEMP2, EFHD1, EGFL6, EGR1, EHD2, EIF3D, EIF3E, EIF3G, EIF3H, EIF3K, EIF3L, EIF4A2, EIF4B, EIF5B, EMILIN1, EMP1, EMP2, EMP3, EPAS1, EPS8, ERGIC3, ERLEC1, ESAM, ESD, ETHE1, ETS1, F2R, FADS3, FAM114A1, FAM13C, FAM162B, FAM20A, FAM20C, FAP, FAU, FBLIM1, FBLN1, FBLN2, FBLN5, FBN1, FCGRT, FDCSP, FERMT2, FGF7, FGFR1, FILIP1, FILIP1L, FIS1, FKBP10, FKBP11, FKBP7, FKBP9, FLNA, FMO3, FMOD, FN1, FNDC3B, FRMD6, FRZB, FST, FSTL1, FTH1, FTL, GADD45A, GADD45GIP1, GALNT1, GAPDH, GAS1, GAS6, GASK1B, GGT5, GHITM, GINM1, GJA4, GJC1, GLRX5, GLT8D1, GLT8D2, GLUD1, GLUL, GNAS, GNG12, GOLGB1, GOLIM4, GPM6B, GPNMB, GPX1, GPX3, GPX4, GPX8, GRN, GSN, GUCY1A1, GUCY1B1, GYPC, H1-10, H2AJ, H2AZ1, H3-3A, HBB, HCFC1R1, HDLBP, HERPUD1, HES1, HES4, HEXA, HEXB, HIGD1B, HINT1, HLA-B, HMCN1, HMGB1, HMGN1, HNMT, HNRNPA3, HNRNPH3, HNRNPM, HOPX, HSBP1, HSP90AB1, HSP90B1, HSPA5, HSPB1, HSPD1, HSPG2, HTRA1, HTRA3, ICAM1, ID1, ID2, ID3, ID4, IER3, IER5L, IFI27L2, IFI6, IFITM2, IFNGR1, IFNGR2, IGF2, IGFBP2, IGFBP4, IGFBP5, IGFBP6, IGFBP7, IK, IL11RA, IL1R1, IL32, IL34, IL6ST, ILK, INAFM1, INHBA, INPP4B, IRAG1, ISLR, ISYNA1, ITGA1, ITGA7, ITGAV, ITGB1, ITGB5, ITGBL1, ITM2C, JAG1, JAK1, JTB, KANK2, KCNE4, KDELR1, KDELR2, KDELR3, KIAA0040, KIF5B, KLF2, KLF4, KRT10, KRTCAP2, KTN1, LAMB1, LAMP1, LAMP2, LAPTM4A, LBH, LDHB, LEPR, LGALS1, LGALS3, LGALS3BP, LGI4, LHFPL6, LIMA1, LMAN1, LMAN2, LMNA, LMO4, LMOD1, LOX, LOXL1, LPAR1, LPP, LRP1, LRP10, LRRC15, LRRFIP1, LSAMP, LTBP1, LTBP2, LTBP3, LTBP4, LUC7L3, LUM, LY6E, MACF1, MAGED2, MAN1A1, MAP1B, MAP7D3, MAPRE2, MARCKS, MAT2A, MCAM, MCL1, MDH2, MDK, MEF2C, METRNL, MFAP2, MFAP4, MFGE8, MGAT1, MGLL, MGP, MGST3, MME, MMP14, MMP2, MORF4L1, MORF4L2, MOXD1, MPHOSPH8, MPRIP, MPZL1, MRC2, MRGPRF, MRPL32, MRPL33, MRPS6, MSN, MSRB3, MSX1, MT-ATP6, MT-CO1, MT-CO2, MT-CO3, MT-CYB, MT-ND1, MT-ND3, MT1E, MT1X, MT2A, MTCH1, MTHFD2, MXRA5, MXRA8, MYC, MYDGF, MYH11, MYH9, MYL6, MYL9, MYLK, MYO1B, MYO1C, NACA, NAMPT, NAP1L1, NBL1, NCOA7, NCOR1, NDRG1, NDRG2, NDUFAB1, NDUFB10, NDUFB4, NDUFB7, NDUFB8, NDUFB9, NDUFS5, NDUFS6, NDUFS7, NET1, NEURL1B, NFIC, NFKBIA, NFKBIZ, NHP2, NICOL1, NID1, NINJ1, NNMT, NOL7, NOP53, NOTCH3, NPC2, NR2F2, NR4A1, NR4A2, NRP1, NSA2, NT5DC2, NTM, NUCB2, NUCLEOLIN, NUDC, NUDT4, OAZ1, OAZ2, OLFM2, OLFML2A, OLFML3, OMD, OS9, OST4, OSTC, P4HA2, P4HB, PA2G4, PAM, PARM1, PAWR, PCM1, PCOLCE, PDCD10, PDE5A, PDGFA, PDGFRA, PDGFRB, PDGFRL, PDIA3, PDIA4, PDIA6, PDLIM1, PDLIM2, PDLIM5, PERP, PFN1, PGF, PGRMC1, PHLDA2, PICALM, PIGT, PIK3R1, PIN1, PJA2, PKIG, PKM, PLAC9, PLAUR, PLCE1, PLD3, PLEKHA5, PLIN3, PLN, PLPP1, PLPP3, PLS3, PLSCR1, PMP22, PNN, POLR2J3, POLR2L, POSTN, PPA1, PPIA, PPIB, PPIC, PPIG, PPP1R12A, PPP1R12B, PPP1R14A, PPP1R15A, PPP3CA, PRCP, PRDX4, PRELP, PRMT1, PRNP, PRRX2, PRSS12, PRSS23, PSAP, PSD3, PSIP1, PSMA7, PSMB9, PSME2, PTEN, PTGDS, PTGFR, PTK2, PTK7, PTMA, PTMS, PTN, PTP4A3, PTS, PXDN, RAB31, RAC1, RAD23A, RALBP1, RAMP1, RARRES2, RBBP7, RBPMS, RCAN2, RCN1, RCN3, REEP5, RERG, REV3L, RGCC, RGS16, RGS3, RGS5, RHOBTB3, RHOQ, RIN2, RNASEH2C, RND3, ROBO1, ROCK1, ROCK2, RORA, RORB, RPL10A, RPL14, RPL18, RPL23A, RPL24, RPL28, RPL29, RPL3, RPL30, RPL37A, RPL5, RPL6, RPL7A, RPL8, RPL9, RPLP0, RPN1, RPS12, RPS16, RPS21, RPS25, RPS3, RPS3A, RPS5, RPS6, RPS7, RPS8, RRAD, RRAS, RRBP1, RSF1, RSU1, RTN4, S100A10, S100A11, S100A13, S100A16, S100A6, S100A8, SAR1A, SAT1, SCARA5, SCARB2, SCPEP1, SDCBP, SDF4, SEC11A, SEC22B, SEC31A, SEC61B, SEC61G, SELENOM, SELENOP, SELENOW, SEPTIN11, SEPTIN4, SEPTIN7, SERF2, SERP1, SERPINB6, SERPINE1, SERPINE2, SERPINF1, SERPING1, SERPINH1, SERPINI1, SFRP2, SGCB, SH3BGRL, SH3BGRL3, SH3BP5, SH3D19, SKP1, SLC25A3, SLC25A5, SLC38A2, SLC39A14, SLC39A7, SLC40A1, SLC44A1, SLC6A6, SLC7A2, SLCO3A1, SLFN5, SLIT3, SMDT1, SMOC2, SNAI2, SNRPB, SNX9, SOD2, SOD3, SON, SORBS2, SORBS3, SPARC, SPARCL1, SPATS2L, SPG21, SPON1, SPON2, SPPL2A, SPRY1, SQSTM1, SRRM1, SRRM2, SRSF10, SRSF3, SRSF5, SRSF7, SSB, SSBP1, SSPN, SSR1, SSR2, SSR3, SSR4, ST3GAL4, STAT1, STAT2, STEAP1, STEAP2, STEAP4, STMP1, STOM, SULF2, SUMO3, SURF4, SVIL, SYF2, SYNE2, SYNPO2, SYPL1, TACC1, TAF7, TAGLN, TANK, TAPBP, TAX1BP1, TAX1BP3, TBX2, TBX3, TCEAL9, TCIM, TECR, TGFB1I1, THBS2, THY1, TIMP1, TIMP2, TIMP3, TINAGL1, TLN1, TMBIM4, TMCO1, TMED10, TMED2, TMED3, TMED9, TMEM167A, TMEM176A, TMEM176B, TMEM179B, TMEM256, TMEM258, TMEM45A, TMEM59, TMEM98, TMSB10, TNFAIP6, TNFRSF12A, TNFRSF1A, TNFRSF21, TNS1, TNS2, TOMM20, TPBG, TPM1, TPM2, TPPP3, TPST1, TRAM1, TRMT112, TRPS1, TSC22D3, TSPAN4, TSPAN9, TSPO, TTC3, TUBA1A, TUBA1B, TUBB4B, TWIST1, TWIST2, TXN, TXNIP, TYMP, U2SURP, UACA, UBA2, UBE2E3, UBXN1, UGCG, UQCRB, UQCRC2, UTRN, VAMP2, VAMP5, VASP, VCAM1, VCAN, VCL, VDAC2, VGLL4, VIM, VKORC1, VPS28, WASF2, WDR1, WFDC1, WIPF1, WIPI1, WLS, WNT5A, WTAP, XBP1, XRCC5, YBX1, YBX3, YIF1A, YWHAB, YWHAH, YWHAQ, YWHAZ, ZBTB20, ZCCHC24, ZEB2, ZFHX3, ZFP36L2, ZNF503

Column: Table6.xlsx-Sheet1-Supplementary_Table_6_Differentially_expressed_genes_between_fibroblasts_and_melanocytes_logFC_0_25_p_0_05
Genes (997): A4GALT, ABCA6, ABHD12, ABRACL, ACTG1, ACTN1, ACYP1, ADAM10, ADAMTS2, ADGRG1, ADIPOR1, ADIRF, AEBP1, AGPAT2, AHNAK2, AIF1L, AIG1, AK1, ALDH1A1, ALPL, AMD1, ANGPTL2, ANKRD28, ANKRD37, ANP32A, ANPEP, ANTXR1, ANXA1, ANXA2, ANXA4, AOPEP, AP1S1, AP1S2, APCDD1, APOD, APOE, APP, APRT, AQP1, ARF4, ARF6, ARID5B, ARL2, ARL4A, ARL6IP1, ARL6IP4, ARMCX1, ARPC1A, ARPC1B, ARPC2, ARPC3, ARPC5, ARPP19, ARRDC3, ASAH1, ASPH, ASPN, ATOX1, ATP1A1, ATP1B3, ATP5F1A, ATP5F1B, ATP5F1C, ATP5F1D, ATP5MC2, ATP5ME, ATP5MF, ATP5MK, ATP6V0B, ATP6V0D1, ATP6V1B2, ATP6V1D, ATP6V1F, ATP6V1G1, AXL, AZIN1, B3GAT3, B4GALT1, BACE2, BAMBI, BASP1, BCAN, BCAP31, BEX4, BGN, BICC1, BLVRB, BMP1, BPGM, BSG, BTF3, BTG3, BUD23, C11orf96, C12orf57, C12orf75, C1QBP, C1R, C1S, C2, C3, CACYBP, CADM1, CALD1, CALM1, CALU, CANX, CAP1, CAPG, CAPN1, CAPN3, CAV1, CAV2, CAVIN1, CAVIN3, CBR1, CBR3, CCDC50, CCDC80, CCL19, CCL2, CCN1, CCN2, CCNDBP1, CCNG1, CCNL1, CCT2, CCT3, CCT5, CCT6A, CCT7, CD248, CD302, CD44, CD46, CD59, CD63, CD9, CDC37, CDC42, CDC42EP3, CDC42EP5, CDH1, CDH11, CDH19, CDK2, CDK2AP2, CEBPB, CEBPD, CELF2, CEP170, CERCAM, CFAP97, CFD, CFH, CFL1, CFLAR, CHCHD2, CHCHD6, CHL1, CHMP1B, CHMP2A, CHN1, CHPT1, CISD1, CISD3, CLCN3, CLCN7, CLEC11A, CLIC1, CLIC4, CLMP, CLTA, CLU, CNN2, CNP, CNPY2, COL12A1, COL14A1, COL16A1, COL18A1, COL1A1, COL1A2, COL3A1, COL4A1, COL4A2, COL5A1, COL5A2, COL6A1, COL6A2, COL6A3, COMT, COPE, COPZ2, CORO1B, CORO1C, COX17, COX20, COX5A, COX5B, COX6A1, COX6B1, COX7A1, COX7A2, COX7B, COX7C, COX8A, COXFA4, CPE, CPQ, CPXM1, CPXM2, CRABP1, CRABP2, CRIP1, CRIP2, CRISPLD2, CRYAB, CRYL1, CSGALNACT1, CSNK2B, CSRP1, CSTB, CTHRC1, CTNNA1, CTNNB1, CTNND1, CTSH, CTSK, CTSL, CUTA, CXCL1, CXCL12, CXCL13, CXCL14, CXCL2, CYB561A3, CYB5A, CYBRD1, CYC1, CYP27A1, CYSTM1, CYTH3, DAB2, DBI, DCN, DCT, DCTN3, DCXR, DDR2, DDT, DEPP1, DERA, DHRS7, DIO2, DKK3, DMAC1, DNASE2, DNPH1, DPM3, DPP7, DPT, DPYSL3, DSEL, DST, DSTN, DSTYK, DUSP1, DUSP23, DUSP4, DYNC1H1, DYNC1I2, DYNC1LI2, EBF1, EBNA1BP2, EDIL3, EDNRB, EFEMP1, EFEMP2, EGFL6, EGLN2, EGR1, EHD2, EIF3D, EIF3E, EIF3I, EIF3K, EIF3L, EIF3M, EIF4A1, EIF5B, ELF1, ELOC, EMC10, EMC6, EMILIN1, EMP3, ENDOD1, ENPP2, ENTPD1, EPAS1, EPB41L2, EPHX1, EPS15, ERBB3, ETFB, EVA1B, EZR, F2R, FABP5, FABP7, FAM162A, FAM174C, FAM177A1, FAM20A, FAM20C, FAP, FBLN1, FBLN2, FBLN5, FBN1, FBXO32, FBXO7, FDFT1, FEZ1, FGF7, FGFR1, FHL1, FILIP1L, FIS1, FKBP10, FKBP7, FKBP9, FMN1, FMOD, FN1, FNDC3B, FNTA, FOS, FOSB, FOSL2, FOXP1, FRMD6, FST, FSTL1, FTH1, FTL, FXR1, FXYD3, GADD45A, GADD45B, GAPDHS, GAS1, GAS7, GASK1B, GCNT2, GCSH, GEM, GGT5, GHITM, GINM1, GIPC1, GLIPR2, GLMP, GLOD4, GLT8D2, GLUL, GMFG, GMPR, GNB4, GNG2, GNG5, GNPTAB, GOLM2, GPAT4, GPM6B, GPNMB, GPR137B, GPR143, GPR155, GPX4, GPX8, GSTK1, GSTO1, GSTP1, GTF2F2, GYPC, H2AJ, H2AZ1, H3-3A, H3-3B, HACD1, HACD3, HACL2, HADHA, HADHB, HAGH, HDDC2, HES4, HIBCH, HIF1A, HINT1, HLA-B, HLA-C, HLA-DPA1, HMG20B, HMGA1, HMGN2, HPS4, HSD17B11, HSP90AB1, HSPA1A, HSPA1B, HSPA8, HSPB1, HSPD1, HSPE1, HTATIP2, HTRA1, HTRA3, ICAM1, ID1, ID3, IDH3B, IDI1, IER2, IER3, IFITM1, IFITM2, IFITM3, IFNGR1, IGF2, IGFBP2, IGFBP4, IGFBP5, IGFBP6, IGSF8, IL11RA, IL1R1, IL32, IL34, IL6ST, INHBA, INPP4B, IRF1, ISG15, ISLR, ITGA6, ITGB5, ITGBL1, ITM2A, ITM2B, ITPR2, JAGN1, JUN, JUNB, JUND, KAZN, KCNAB2, KDELR2, KDELR3, KIT, KLF6, KLF9, KTN1, L1CAM, LAGE3, LAMA4, LAMB2, LAMC1, LAMP2, LAMTOR2, LAMTOR4, LAMTOR5, LAPTM4A, LDHB, LEPR, LGALS1, LGALS3, LHFPL6, LIPA, LMAN1, LMO4, LONP2, LOX, LOXL1, LOXL2, LPAR1, LRP1, LRPAP1, LRRC15, LRRFIP2, LSM4, LTBP1, LTBP2, LUM, LY6E, LYST, LZTS1, MAD1L1, MAGED2, MAN1A1, MAP1LC3A, MAPRE1, MARCKS, MARCKSL1, MATN2, MBP, MCL1, MCOLN3, MCRIP1, MCUR1, MDH1, MDH2, MDK, MEF2C, METRNL, MFAP2, MFAP4, MFF, MFSD12, MGP, MGST3, MIA, MIDN, MIF, MITF, MLANA, MLEC, MLPH, MME, MMP2, MOK, MOXD1, MPZL1, MRC2, MRPL17, MRPL23, MRPL24, MRPL43, MRPL57, MRPS34, MT-CO1, MT-CO2, MT-CO3, MT-CYB, MT-ND2, MT-ND3, MT-ND6, MT1E, MT1M, MT1X, MT2A, MTCH2, MXI1, MXRA5, MXRA7, MXRA8, MYC, MYL9, MYO10, MYO5A, NAA10, NACA, NAPA, NARF, NARS1, NAXE, NBL1, NCOA7, NDUFA13, NDUFB1, NDUFB4, NDUFB7, NDUFB8, NDUFB9, NDUFC2, NDUFS3, NDUFS6, NDUFS7, NFATC4, NFKBIA, NFKBIZ, NICOL1, NID1, NINJ1, NIPA2, NIPSNAP2, NME1, NNMT, NOP56, NPC2, NPM1, NR2F2, NREP, NRP1, NSG1, NSMCE1, NTM, NUCB2, OLFM2, OLFML2B, OLFML3, OMD, ORMDL2, OSBPL1A, OSBPL9, OSTC, OSTM1, PA2G4, PAG1, PALLD, PAM, PARP1, PBDC1, PBRM1, PCMT1, PCOLCE, PDGFRA, PDGFRB, PDGFRL, PDLIM1, PDLIM2, PDLIM4, PEBP1, PEPD, PET100, PFDN6, PGM1, PGRMC1, PHACTR1, PHACTR2, PHB1, PHGDH, PIK3R1, PIN1, PIP4P2, PIR, PITHD1, PKIB, PLAAT3, PLAC9, PLAT, PLAUR, PLOD3, PLP1, PLP2, PLPP1, PLPP3, PLS3, PLXDC1, PLXNC1, PMEL, PMEPA1, PMP22, PNKD, PNRC1, POLR2K, PON2, POSTN, PPDPF, PPFIBP1, PPIA, PPIB, PPIC, PPP3CA, PRDM1, PRDX1, PRDX5, PRELID1, PRELP, PRKD3, PRKG1, PRMT2, PRRX1, PRRX2, PRSS12, PRSS23, PRXL2A, PSAT1, PSD3, PSMA2, PSMA7, PSMB7, PSMD9, PTEN, PTGDS, PTGFR, PTK7, PTN, PTPRZ1, PTS, PTTG1IP, PUF60, PXDN, PYCARD, PYURF, QDPR, QPCT, QPRT, RAB27A, RAB31, RAB32, RAB34, RAB38, RAB7A, RABGGTB, RAC1, RACK1, RAD23A, RAN, RARRES2, RASD1, RBM8A, RBMS1, RCN1, RCN3, RDH11, RDX, RETSAT, RGS10, RGS16, RGS3, RIN2, RND3, RNF13, RNF145, RNH1, ROBO1, ROPN1B, RORA, RORB, RPL10A, RPL12, RPL14, RPL15, RPL18, RPL22, RPL23A, RPL26, RPL27, RPL27A, RPL29, RPL3, RPL30, RPL35, RPL36, RPL36A, RPL36AL, RPL37A, RPL38, RPL41, RPL5, RPL6, RPL7, RPL7A, RPL8, RPL9, RPLP1, RPS10, RPS14, RPS15, RPS17, RPS2, RPS21, RPS27L, RPS28, RPS5, RPS6, RPS7, RPS8, RPSA, RRAS, RRBP1, RTF2, S100A1, S100A10, S100A16, S100A4, S100B, SARAF, SAT1, SCARA5, SCCPDH, SCD, SCPEP1, SDC2, SDC3, SDCBP, SDHAF3, SEC11C, SEC31A, SECISBP2L, SELENOH, SELENOK, SELENOM, SELENOP, SELENOW, SEMA3C, SEPTIN7, SERBP1, SERF2, SERPINE1, SERPINE2, SERPINF1, SERPING1, SERPINH1, SF3B5, SFRP2, SGCB, SGCD, SGCE, SGIP1, SGK1, SH3BP5, SH3D19, SHISA2, SIGIRR, SIRT2, SKP1, SLC1A4, SLC24A5, SLC25A3, SLC25A37, SLC25A39, SLC25A4, SLC25A5, SLC2A3, SLC35B2, SLC39A14, SLC39A6, SLC3A2, SLC40A1, SLC6A6, SLCO3A1, SLFN5, SLIRP, SMDT1, SMIM29, SMIM30, SMPDL3A, SMS, SNCA, SNRPB, SNW1, SNX9, SOCS3, SOD2, SOD3, SORT1, SOX10, SPAG9, SPARC, SPATS2L, SPCS2, SPON1, SPON2, SPRY1, SPTBN1, SRP14, SRSF8, SSH2, SSNA1, SSPN, ST3GAL4, ST3GAL5, ST3GAL6, ST6GALNAC2, STAT3, STEAP1, STEAP2, STMN1, STOM, STX7, SUCLG1, SULF2, SUPT4H1, SVIL, SYNE2, SYNGR1, TALDO1, TBC1D16, TBCA, TBCB, TBX3, TCEAL4, TCF4, TCIM, TECR, TFAP2A, TFPI, THBS2, THY1, TIMM10, TIMM13, TIMM8B, TIMP1, TJP1, TKT, TM7SF3, TMBIM4, TMED10, TMED4, TMEM134, TMEM147, TMEM14A, TMEM160, TMEM165, TMEM176A, TMEM176B, TMEM258, TMEM33, TMEM45A, TMSB4X, TNFAIP6, TNFRSF12A, TNFRSF14, TNFRSF1A, TNFRSF21, TOMM20, TOMM22, TOMM7, TPBG, TPM1, TPM2, TPM3, TPM4, TPP1, TPPP3, TPST1, TPT1, TRAPPC1, TRAPPC6A, TRIB2, TRIM2, TRMT112, TRPM1, TRPS1, TSC22D1, TSC22D3, TSN, TSPAN9, TSPO, TSTD1, TUBA1A, TUBB2A, TUBB2B, TWIST1, TWIST2, TWSG1, TXNL4A, TYMP, TYR, TYRP1, UBA2, UBL3, UFC1, UFSP2, UPP1, UQCC3, UQCR11, USP48, UXT, VAMP3, VAMP8, VASN, VAT1, VCAM1, VCAN, VDAC1, VDAC2, VEPH1, VMA21, VPS26A, VPS35, WARS1, WDFY1, WLS, WNT5A, WTAP, XBP1, XRCC5, YBX1, YWHAE, YWHAH, ZBTB20, ZCCHC24, ZDHHC12, ZEB1, ZEB2, ZFP36, ZFP36L1, ZFYVE16, ZNF106, ZNF503, ZNF593, ZNF706
